Paper: PMC8785984
Gene lists read by software from the paper's tables and supplementary files (Rummagene). Names were converted to human gene symbols, whatever the organism studied; row order is not kept.

Column: CTM2-12-e703-s001.docx-2-Target_gene
Caption: transfected with Lipofectamine 2000 (Invitrogen, USA). The siRNAs and plasmids sequences are summarized in **Tables S1**  Supporting Information  Click here for additional data file
Genes (21): ADAMTSL4, BCAT1, BCL2L1, CAPN1, CBFA2T3, CD63, CTSD, FDXR, GAPDH, KYNU, LYPLA2, MINK1, MPP1, MSI2, MYC, POLD4, RHOC, SEC14L1, SERPINH1, STAT5A, USP11
